Paper: PMC4893741
Source: Rummagene, which extracts columns of genes from supplementary tables. Genes are given as human symbols even where the study used another organism, and not in the table's order.

Column: srep27507.nxml--Gene_symbol
Caption: of 57,147 DMRs were identified between the two groups, which corresponded to 1,422 DMGs (**Table 3**)  Differentially methylated genes shared by HE and CN groupsACE2ACSL4ADD1AIFM1ATP1B4ATP6AP2ATP7ACACNA2D2CACNB4CAPN2CAPN6CASKCLIC2COL4A3COL4A5COL16A1CPT1ACPT1BCREB3L4CRYABCYP19A1DMAP1DNAJC5EGFEGFRFHL1CGP91-PHOXHOXB3HTR2CIL15RALDLRLEPRLNX2METTL1MYH11MYLK2NKAPNOX1PDHA1PDK3PFKFB1PGK1PPARGC-1PRKCARAC1RYR3SMPXSNW1STAT2TAB3TGFBITLR8TNNT3ZDHHC9
Genes (52): ACE2 ACSL4 ADD1 AIFM1 ATP1B4 ATP6AP2 ATP7A CACNA2D2 CACNB4 CAPN2 CAPN6 CASK CLIC2 COL16A1 COL4A3 COL4A5 CPT1A CPT1B CREB3L4 CRYAB CYBB CYP19A1 DMAP1 DNAJC5 EGF EGFR HOXB3 HTR2C IL15RA LDLR LEPR LNX2 METTL1 MYH11 MYLK2 NKAP NOX1 PDHA1 PDK3 PFKFB1 PGK1 PRKCA RAC1 RYR3 SMPX SNW1 STAT2 TAB3 TGFBI TLR8 TNNT3 ZDHHC9
